Gene lists read by software from the paper's tables and supplementary files (Rummagene). Names were converted to human gene symbols, whatever the organism studied; row order is not kept.

Genes (24): ATP2B4, ARFGEF1, DOCK5, SMG1, HIPK1, DMXL1, ZYG11B, BBX, RNF213, SBF2, DICER1, SMCHD1, ARFGEF2, ATP9A, CNOT1, SLC4A7, UBR5, LRBA, SHANK2, DIP2B, VPS13D, EP400, IL6ST, PCNX1
Column: v1.xml-Table_1-Gene_symbol

Paper: PMC5070939
